Gene lists read by software from the paper's tables and supplementary files (Rummagene). Names were converted to human gene symbols, whatever the organism studied; row order is not kept.

Genes (19): SELENBP1, CD27, CFB, PECAM1, FTL, RECK, CFH, CLU, DDAH2, RBP4, MGAT5, IGSF8, SLIT2, LGALS3, LYZ, ITIH4, APOD, C1QTNF3, CRABP1
Column: pone.0028552.pdf-0-Symbol

Paper: PMC3241627
